Paper: PMC3408577 (part 7 of 10)
Gene lists read by software from the paper's tables and supplementary files (Rummagene). Names were converted to human gene symbols, whatever the organism studied; row order is not kept.

Column: NIHMS382267-supplement-3.xlsx-Downregulated-Gene_Symbol_10
Caption: fold change in 5/17 (29%) of the tumors with erlotinib acquired resistance (Figure 1b, **Supplementary Table 2**)
Genes (2202): GPR68 HSPA4L MAP3K8 CFB ATP7A OSBPL8 IL6ST CHODL DORIP1 RIMKLA COL13A1 LY96 SLC1A5 SHC3 ARSJ TNIK NUP62 ZWILCH TENM2 BAIAP2L2 HLA-DMA ARSL ST3GAL5 IER5L SAMD1 PLOD2 GBP1 MFSD2A NMI GUSB SYT17 PPP1R1B ITGA2 RBM33 P4HA2 KCNK3 SEC24D STX6 TSPAN8 PREP WDR77 BAAT SAP30 ZNF134 TRIP11 DCDC2 RDH13 ZNF738 P2RX4 MAMDC2 MYCL SCO2 TRIM14 PXYLP1 SUOX TMC6 OPN3 NLRC5 SIDT1 AGPAT3 ACAD8 GDF15 HLA-F OGFRL1 FBXO16 MOB3C CBX2 RPL31 PCGF5 CXCL6 EPN3 RNF213 LDHA PLXND1 DTL SLC25A27 TCIM TNFAIP8 ZFP36L2 WDR4 FAM120A HSP90B1 PUS10 SENP6 CCDC50 COPS8 RHBDL2 SCFD2 NASP HECTD1 SLC1A4 ARAP1 STAT1 MTUS1 F11R GIMAP2 WLS TLL2 PPP1R3C UBAP2L NCOA3 CCL20 SLC30A5 LGALS2 GAL3ST1 NAPA IRAK2 VGLL1 SLC35G2 TPM4 NBN TP53INP2 PDE4C STMP1 HK1 H2AC6 BCL3 SRSF7 PGF ZFYVE28 ZNF562 P4HB HSPA4 PGK1 ANGPTL4 TAF9B PAFAH2 KDELR2 TOR1AIP1 TRA2B RIGI PRSS16 SH3TC1 COL21A1 MMP10 EMP2 RGL1 YIF1A SIK1 SULT1C2 DGAT2 DNAJB9 DNER ZFP57 RAB8B ALPG SLC6A8 SLC16A7 JUN PRKCH BDH2 PLEKHH1 VRK2 PTPRD PPID SLC16A10 GNAI1 YIPF5 TMEM33 EXT1 TMCO6 SLC39A8 FST PTPN2 GNA14 GADD45A MXD1 PSMB9 SNX18 HLA-B ST6GALNAC4 BCAT1 TRIM24 MGAT4A CCDC198 SLC60A1 IFNE NUP210 SLC25A30 CASZ1 SLC4A4 COL2A1 ENTPD2 GSTK1 OSTM1 TNFRSF25 RHOC ZNF275 EPOR KCTD15 COL15A1 PRXL2B VEGFA LACTB2 RAB7A ATP7B BID GOLGA2 CENPN INHBB MGLL ACE2 SNX16 KIF21A TPM1 GCNA IRF8 CCND1 DISP1 ZCCHC2 PIGM IBSP TMEM64 CXADR SLC46A3 MRPS10 SPRY1 CRYBG2 RBAK CHI3L1 NEBL AZIN1 CEACAM6 BTN3A2 CDC23 SRPX2 OPA3 HPRT1 RIOX2 GSDMC RGS12 STARD4 TIMP3 CXCL17 B3GNT2 ARHGEF10L DHFR2 BCAS1 LIMK2 L1CAM KBTBD11 KANK1 MAN1A2 RUNDC3A VCAM1 SFT2D1 ARHGEF12 SLC11A2 DYNC2I1 ACOX2 ADAMTS9 TCAIM KLK11 HID1 MICAL2 CREB3L2 RAB1A CERS6 ZNF750 STARD5 THNSL1 RPS6KA2 F2R GDAP1 LOX SPNS2 CD46 PTP4A1 CFHR2 CISH CRABP2 EPAS1 TMEM45A MMP12 EXOC6 TRAFD1 SURF4 TAGAP TMED5 MINAR1 IRF6 MAGED1 PIGP HHAT CXCL5 GPR160 TRIM5 KNDC1 KIFC2 TPRG1 KANSL1 PDCD4 SNCAIP CLEC2D SEMA6A TMTC3 ERGIC2 SYNGR1 NKIRAS1 NALF2 CD82 TAPT1 EHBP1L1 GMCL1 SPRR3 YIPF4 ADM KCNQ1 IQGAP1 C1orf116 BDKRB2 OMA1 TM7SF2 TOP1 SHCBP1 PLD1 C1QTNF6 NFKBIZ ALPK3 NUFIP2 KIAA0040 NUB1 S100A7A SLC35B3 PCNA HACD2 GTSF1 TM4SF1 NQO2 TLE2 DTNA APOOL KRT23 PI3 MARVELD3 CLRN3 FA2H TMEM41B CXCL14 TMED4 PHTF1 GPX2 ZNF107 EPS8L1 WNK1 ZNF780A HGD PROM1 MCM4 RAB25 APOH STEAP3 ERICH5 GTPBP2 TMEM38B GGTLC1 CYP1B1 MARK1 TERF1 IDI1 IFI30 SLC16A3 HECW2 PAM PNN PRKX RER1 SFT2D2 IRF9 TP53RK UTP14C ZNF503 FBLN1 SLC27A2 MMP3 ALDH3B2 TEX2 ZHX2 DOCK9 DR1 CHST4 FEM1B DHPS DDHD1 ZMYM5 HOOK3 BOD1L1 CCNJL MAN1A1 ELAVL1 SREBF1 APOL3 LYST MPC2 VSNL1 MKLN1 ARHGAP30 DDR1 TM7SF3 HLA-DRA TPK1 CDC42EP3 SOX15 EMB ZNF587 OVOL1 ZNF117 PTCD3 ACKR3 ARL4D VPS13A OGT GDA EIF2AK2 CFAP298 SEC23B CEACAM5 ETNK1 RPL13 PRAP1 ZXDB CARD11 HAS3 LAMP3 EBI3 C2orf72 FNDC3B PTAFR ANPEP UHMK1 ESCO1 REEP6 SOX2 ARL5B PIGF TRIB2 ACP3 CFH AZGP1 CLDN7 HINT3 AIM2 CEL TSPAN33 PDE9A FAM174A CLDN4 RND1 KCTD12 RAP2B IFI16 MAFF USP46 PCSK6 RRAGD DNAJB4 TC2N CAPZA2 SRSF3 MOV10 PLXNA2 UBA6 NUP214 PFKFB3 TRIM69 ZNF506 HSP90AB1 COL27A1 SORL1 CYP4F3 CFAP96 TUBGCP6 NCOA1 NUPR1 ANXA4 PDIA6 TCAF1 GLRX2 STEAP4 TNFRSF10B AMOT EIF2AK3 SFXN1 SAA4 ZNF654 ZBTB21 CDK5R1 KCTD6 EXOC4 NPDC1 ATP6V1D HSPA8 CCL28 B3GALNT1 PPP2R2B MYO15B EGLN3 EFNA1 SOX6 NCKAP5 MEGF6 PAK2 NPNT INTS7 KYNU MYO5A NMRK1 VNN2 SLC39A5 TMCC1 ARL6 KLF13 ACSL5 RASGEF1A BICD1 PCSK1N FFAR2 USP31 CHD9 FN1 ARSD SLPI CXCL16 SDE2 HES6 BBOX1 CYREN IRAG2 KCNJ16 SDCBP2 EXD3 PSMG4 TMEM53 HMGB3 SERPINB1 FNTB SLC31A1 LGALS9 SCCPDH GAD1 AKR1C1 PPM1K SLFN13 SEC16B ZC3H12A EPS15L1 CDH6 PTPRS CELSR2 PLAC1 CACNA1D EXO1 PLAUR KDM7A PEA15 CSGALNACT2 KDSR AKR1A1 SFN CALU HLF PREPL TMEM65 CPEB4 TRIM15 WDR91 CSNK1D ARRDC1 PDXK TFEB PLAT MANF RIT1 MAGEA6 SCN3A MIB1 ISG20 GLYATL1 PFKP LRP4 GRHL3 PRODH CFAP53 TOX GK ACTR3 ATP6V1F AKR7A2 TPR ADAMTS1 SLC17A5 ATP2C1 TTC6 PABPC1L FGFR3 B3GALT5 DLG3 BASP1 HNRNPU UBN2 SULT1B1 VPS53 LONP1 PPP1R3B PDLIM2 ADCY5 NR4A2 CCNY LEPROTL1 FABP5 CTSS DBT JPH1 CYP3A5 PCYOX1 SEMA4B NOX1 AHDC1 VTCN1 EPB41L5 SNX25 DSE SERTAD4 YTHDC2 PDE5A CARD9 PLA1A NREP NDUFB2 VIL1 UBQLN2 XDH SLC2A10 ENTPD3 ARRDC3 CSGALNACT1 GBP6 TMEM125 PRSS8 ST3GAL1 NTN1 GOSR2 CNOT3 TMPRSS3 EPN2 GSTA4 PGCKA1 MYO1D MTAP PTHLH QSOX1 NDRG1 CCT5 KCNC4 CTSC SHANK2 GJB1 MDM2 DUSP10 TBC1D30 ELOVL6 VDR CEMIP EFHC2 IFITM1 LLGL2 SCD5 TRMT1L SYNPO2 PATJ PIK3CB FUT3 CX3CL1 MGAT3 GINS3 CP PDZD8 SUCNR1 HDHD3 KRT5 PSMB10 SYTL4 PARP10 SFTA2 SLC22A23 KDM4B HSPA12A TTC39B PKIB SPARC PHLDA2 IGSF9 ZFX PBRM1 BDP1 PPP1R9A MOB1A SUSD2 RC3H1 SERPINB4 CFAP70 SPRR2B NABP1 VIPR1 MUC20 CLDN3 TMEM165 ACACA PARD3 UGCG HELZ2 KRT12 COL4A5 KRT6A MAPKAPK2 GRIP1 HLA-E CRYM PIGR TNFAIP6 TMEM260 CNDP2 CCPG1 SNRNP48 KCNQ3 FAM20A BRCC3 SOCS3 SLC40A1 PLK3 KRT20 TENT5A MACC1 SNAPC3 TOP6BL STX17 LPCAT1 ENDOD1 CYP39A1 POMP SEC63 LRRC1 MAGOHB HDHD2 STX19 RBM4B RAB10 TRANK1 ASPHD2 STK3 CYP27B1 CEP43 CHPF2 ZBP1 TMEM214 ASPH ADSS1 MORC4 HIF1A FADS3 LRP10 MCTP2 PCSK9 SOD2 CLEC2B DHRS2 MERTK PRRG4 LMO7 PDK1 CLIC2 OCLN IL1RN HPGD ADGRF4 SUCLG2 SRPRA TFPI2 CASP7 ILDR1 SERPINB7 P3H4 NEURL1B IGSF3 GANAB ATP13A4 SLFN5 RHOBTB1 FAM110C FGB GRAMD2B TM4SF4 MTREX TLE1 ARSB DLG1 IGFL1 ONECUT2 BDH1 FJX1 PPP1R14C CDC25A HS3ST1 UBALD2 CXCL2 ALPP IFT56 PAEP ZNF703 DEGS2 CEPT1 GPRC5C CXCL11 ADGRF5 RBM11 TMEM135 COPZ1 PLXNA3 OGFOD1 SRCIN1 GALNT18 RNF128 SLC23A3 LGR4 HDX TDRD7 TNFSF15 ALDH1A1 DDX5 C9orf57 CADM1 IPO5 FCMR ALB FBP1 ZNF800 SLC2A3 RAB3GAP1 CEP112 NHSL1 PNPLA3 VKORC1L1 SCLY GALE TUG1 DHFR PKP2 SUGT1 ACSL4 RGS2 LIG4 GLDC ZNF320 ANXA1 TNIP3 ANK3 ABCC6 RCAN2 DEGS1 RNF144B BCL2A1 TBX15 TLE3 PPIC USO1 NCAPD3 WDR33 THADA PLS1 AKR1B10 RNASE7 CHM TGM2 RDX ANKRD50 IER5 LRP5 BLCAP EEA1 CADPS2 PITX1 ID1 TMEM39A ADCK2 KCTD14 DENND1A SGK1 EPHA1 GPC1 CARHSP1 ATP2C2 ACER3 ACTR3B PNPT1 ISOC1 REL SUPT3H ERP44 MT1X LYZ MGAT1 SPRY2 PHF20L1 DSG3 LRP8 PPM1H PIPOX CTSL CMPK2 SLC5A9 MN1 FAM162A EPB41L4B POLI RNASE4 ITGA5 TMEM106A THRB RHBDD1 PRXL2A CPSF2 CDH1 FRMD3 NOP16 OSGIN2 SGMS1 BTG2 AKR1C3 CKB PPFIBP2 GALNT3 CRCP NECTIN2 ANXA9 TGFA KIFBP NCSTN PTPRH DNM1L PDE7A PECAM1 DESI1 TMEM97 ENTPD7 TMEM45B EEIG2 ACSL3 GBP3 CLIC4 OSMR CHORDC1 TMEM170A RTP4 BRI3BP CNIH4 HSPH1 EZH2 IFNAR1 MKNK2 POLR1B GPR180 KLHDC7A BATF2 SMAD5 ASS1 HES4 PARM1 CPE SERINC2 PICALM GOLGA8A EED RB1 GAS2L3 NUP58 PID1 SULT1E1 HLA-DPA1 MLKL ATP6V1C2 SLC43A2 TNPO3 SMAD6 PROS1 PTGER4 TICAM1 C1orf21 S100A14 CSTB ABCB6 TPST1 BAG3 MCPH1 TMTC2 DAB2 CACUL1 SDF2L1 C5orf24 SNX5 MUC5AC MLLT3 HMOX2 CACHD1 H2BC21 DHX9 ABHD3 DUSP6 MUC4 BICDL1 LIF ABAT NFE2 OAS1 KBTBD7 KRT14 ARLN LGSN SPTSSA WASL UBA7 SLC27A3 ID2 DONSON PABIR3 CDC42EP5 LAD1 SCAPER PRKAR1A TMPRSS2 IL37 CEACAM7 GNAS ACVR1B NRXN2 GGPS1 MYLIP COL28A1 ATP10A BAMBI CPD ADRB1 SLC41A2 FAH AKAP13 ZNF641 LONP2 GAB1 IL20RB S100A12 VAMP4 ISG15 SLC24A1 NDUFA5 ECE2 PTGS2 ABHD6 MATCAP1 S100A11 CAPN8 FBXO7 EIF3C PSME3 LMBR1 GRB14 PBLD CYP2J2 GJB5 REC8 VPS18 VEPH1 RDH10 THAP6 LEO1 CSE1L STK38L STAU2 IL13RA2 LHPP COL1A1 ATP11A KMT5B GLUL BCL11A IL32 DCPH1 CREB5 TSC22D2 SELL EAF2 NECTIN4 SND1 CYP51A1 KLHDC10 MALL SPDEF INTS3 MMP15 DDIAS MANEAL ST6GAL1 NHERF1 GPR157 P4HA1 RHOV AHCYL2 ADTRP TMC5 RIN2 LY6E PTX3 CYP4B1 NDNF LY6D CYS1 CTSH LRRC8D ZMYND8 NPC1L1 FREM1 THBS2 SLAIN1 PRLR SPRR1A PAXIP1 CNP GART XAF1 DYNLL1 MR1 EBF4 CDK2AP2 TFAP2A MMP28 TMT1A HNMT TNFRSF11A TNFAIP3 COA1 RNASEL UGT8 TP63 MYRF H4C2 IGFBP2 RIMKLB IVNS1ABP THSD7A DUSP5 TPCN2 DHCR24 GLCE PROM2 FLRT3 ERO1A MAGEA3 ZNF93 IFITM2 SLC33A1 CYFIP2 DRAM1 DHRS13 ST7 PPP2R1B APOL1 PERP PKP4 RBMS3 DUSP4 MYH14 APOO PNMA2 TMX3 BICDL2 FMNL2 IPO7 NME7 FUCA1 MSTO1 SLC2A1 ATP2A2 STON2 ABHD11 HSPB8 ALDH2 KMO CYP4X1 PLXNB2 NUDCD1 NOTCH3 IL36RN NUP205 PPFIA4 HIGD1A ACTN1 CA9 TSPAN13 C6orf141 BCL2L15 IP6K2 PADI2 HMOX1 DNAJB6 RAC2 UCP2 MED17 TLNRD1 PDE12 SNN IL33 GRAMD1C SLC4A11 NPAS2 LRRC8B SESN1 ERMP1 KLK8 CPNE3 NBEA RAB3D IL40 IFI35 KBTBD6 ALDH5A1 ENO1 ATP6V0E2 MACROD2 GABBR1 DHCR7 SHFL CDH17 CREBZF THEMIS2 NKX2-1 GLRB CENPI SLC1A7 THSD4 IL4R UBFD1 TTC3 IL6 SBNO2 ASRGL1 FAM3D ALDOA PIGN TMEM163 HK2 IL36G DENND4C SLC4A7 DNAAF9 ARRB1 PDGFA DUSP16 BHLHE40 LYPD6B TNC RDH11 ANKRD36B SLC67A2 ENO2 ZG16B CARNMT1 TMF1 ZNF200 YIPF6 HOPX KIT HAVCR1 FAT2 EFEMP1 HILPDA APOBEC1 ITGA3 PCLO CRIPT NR1H4 TP53BP1 TMEM63A ERRFI1 HERC6 DSEL GMDS ZNF207 ZNF420 EHF PSMB8 AGO2 CASP1 SLC1A1 TIAM1 CRACR2B SP110 MAB21L3 WDR89 IFI44 TCN1 KALRN BAX ST14 FUT6 ADGRL2 BLZF1 FGA HYCC1 EFS HSPB1 TOX3 GABRB3 HIPK2 HFE TMEM154 C2CD4A ANXA13 NAA15 CDC50B DIAPH2 SPX TRIM10 DDIT4 RAB15 ZNF404 FKBP10 ANKRD37 KCTD11 LYN ANKRD22 ZNF516 PSPH HYAL1 PLEKHF2 TPPP CARD8 CMIP BNIP3 TRAPPC4 CAAP1 IGFBP7 PTPRF SECTM1 TRIM55 ABCF2 FAHD1 XBP1 IL1A TPP1 MARS2 IFI6 MUC13 TAP1 IDO1 ATP10B ATF7IP HLA-DMB GPNMB SLC16A1 CELF1 NFKBIA FHOD1 CASP10 PPP1R16A FUT2 HOXB2 NNT RUNDC3B CAPN5 RBM6 PGM3 ARHGAP44 MAGED2 NCF4 CASP4 ZNF75D ENOSF1 AGR2 TBCK RPL22L1 TACSTD2 CXCL3 PGBD2 NUDT22 S100P SLITRK6 TMPRSS4 ATF3 TMEM187 PHF11 SPRR1B PAPSS2 TBC1D1 HSD17B6 EPHB1 GPR37 SIRPA TMEM184A HEMK2 RGL3 PIWIL4 MAGI3 C3orf52 BSPRY SP100 C9orf40 RNF24 ITPR1 STRIP2 SLC39A6 ANKS4B MSX2 SIX4 CFAP44 FTH1 DCBLD1 HLA-C MOB3A A2ML1 BPNT2 SLC44A2 NAPSA RNF183 VLDLR VASH2 IFNAR2 CLDN1 RNF43 SUSD4 CAPN3 OAS2 ABCA7 PPBP STBD1 GSE1 KMT2C SPOP SESN3 ID3 PTPN13 PNKD ST8SIA4 GALNT11 S100A7 CTTNBP2 LPGAT1 EML4 THRAP3 ACMSD SLC37A1 IFIT3 USP28 ADCY3 CSAD GINS1 TUBA4A CLHC1 TMEM40 FDFT1 AGGF1 WSB1 GSDME TMEM50B LONRF3 RASEF BPGM ASF1A CYB5A SAMD9 PIK3R3 MPZL3 SAYSD1 RHOB SYTL2 ACVR1C NLRP7 EHD4 PRAG1 SLC29A2 FEN1 LAT2 THTPA CSNK1A1 PPP2R5B ZNF83 TRIM2 CEACAM1 BLNK FASTK FAM171B AGO3 TYMP GPD1 LONRF2 PGGHG NFIA ZNF138 FGFBP1 ANKRD36 ALDOB RPS24 CPM NDUFAF7 FKBP4 TOR1B CSTA CSRP2 SERPINB3 GPD2 TMEM140 PAG1 ANG LTN1 UBTD2 NDFIP1 CYP2C18 UGT2B15 CHSY1 DNAH11 SHC2 SLC38A10 GRK3 SESN2 FUT4 CNKSR3 GRTP1 MICB HMGCS1 COL9A2 PRRX2 PDE4DIP ACOX1 DNAJC15 EGLN1 CHCHD3 ITGB6 SUB1 HPS5 LAMP2 CDC42EP2 PRMT2IP ZDHHC5 SOX7 SLC35B4 KATNBL1 ITM2B MUC5B LINS1 GOLT1B CTSE RPGRIP1L KRT17 ZNF626 PGLYRP4 ENSA RBPMS CASP6 AGA PDE8A ABHD5 CRELD2 LAIR2 BTN3A3 IL27RA SLCO3A1 ASL TTC9 AGT OAS3 SMC1A KLF8 INTS6 VPS50 PDIA4 ODF2L MX1 FOXP1 SAT1 G3BP1 SMG1 VPS37C SCN9A XPR1 EPS8L3 GGT6 RAB3IP TFCP2L1 CORO2A PFKFB4 PTPRG BANK1 MATN2 GOLM1 ANKFN1 BTN3A1 EIF4A2 TEP1 BST2 TBC1D2B LPAR1 ARHGEF26 MTSS2 CD47 KMT2A CIB4 KRT13 BIRC5 STS SLC19A2 NR2F2 RGS3 GRHL1 RAP1GAP TTC7B C1GALT1 ZNF567 MAGEA12 SAMD9L ZNF786 MCC DCAF1 TNS4 PYCR2 ARMCX3 TJP3 PTK7 STARD10 TSFM RNF125 STEAP2 NXPH4 TBC1D24 GAMT ZNF692 AMD1 ABHD17B MAGI1 LAP3 DOCK8 BRWD3 SELENBP1 SPRY4 C1orf115 TNS1 HLA-G RABIF SKIC8 DEPDC7 MPP7 SCARB1 AMOTL1 ZNF189 GNE PPP4R3B RAB38 PHKB SMCO4 CETN3 C21orf91 IFITM3 HIVEP3 NALF1 NUMB FMR1 SHMT2 VSIG1 PML PTGFRN SLC28A3 SEC24A ST6GALNAC5 ADH6 CD74 ACY1 TBC1D8B CLINT1 PRUNE2 SLC52A3 KPTN PANX1 GPX8 CTPS1 FMO5 ALDH18A1 DZIP3 PDHA1 MSMO1 HEXIM1 IFI44L INTU MYEF2 TP53 ZNF706 SIPA1L1 ZNF467 GYS1 BET1 RAPH1 TRA2A LIMCH1 SIPA1L2 SPC25 ADAM28 RABAC1 LIMA1 MTG1 TCEAL8 INSIG1 SYTL1 ZNF202 PPP1R13L B3GNT3 RHBDF2 CCDC32 CD163L1 RRM2 CSTF2 CPXM1 AGK DENND4A LRRC19 SPIN3 TFF1 TNFSF9 DOK4 TSPAN31 DNAJC6 DENND2A TFAP2C LIPH TNFSF13 NCBP1 CATSPERB RAB23 TRIM22 PRMT6 CCL2 CKAP4 PPP1R14D TNPO1 SLC6A20 B4GALNT3 SOCS1 MOB3B GUCY1A1 F2RL1 GGCX KSR1 HABP2 GRAMD2A S100A8 PARP12 IYD USP37 C9orf152 SRSF10 ALDOC LRRC31 HSPA1A CDR2L CTSD FADS1 EGR1 TARS3 SCGB2A1 FBXL20 RND3 DDX3X SLC43A3 PLRG1 MAP3K9 RAB7B ZFP36L1 C5 TPD52 PGAM1 MICAL1 ZNF273 SH3PXD2B DGKA PIR KCNN4 RASGRP1 HMGCR CLIC5 RSAD2 INSR ZNF282 EPSTI1 MMP13 TFG EIF4G1 ACSL1 ZNF223 DBI FAM111B KDM5A FHDC1 C11orf24 GCNT3 DAB2IP LUZP1 IDH3A ATRX DSCC1 TRIM26 UBE2D2 ZNF398 SEC14L4 LDLR CDK18 COL4A6 ANXA10 FOXA1 DNM3 UBQLN1 RSRP1 GK3 P2RY6 PPFIBP1 CTSB TSPAN3 TFCP2 GBA3 LUC7L2 GJB2 MX2 SLC6A14 MORF4L2 TMC4 S100A2 KANSL1L SRD5A3 MYO3B GPATCH2 TRIB3 HIP1 CCR1 FXYD3 ACACB AKR1C2 C4BPA CELSR1 TRPC6 IRF7 CEBPA PLD5 HLA-DQA1 ZFAND6 LRFN3 PLXNB3 COMMD10 TMPRSS13 SSR1 SUSD6 TMEM37 SLFN12 GMNN DISP2 SORBS2 RAB27B NYNRIN CCDC148 KRT16 IFI27 GUCY1B1 LDAF1 BMP8B POFUT4 PDIA3 S100A6 NAMPT NRARP DEPTOR PADI3 ARL1 MST1R CIMAP1B SERPING1 GRIN2D CEMIP2 FERRY3 HOMER1 SH3RF2 MUTYH ERBB3 HSP90AA1 TUSC3 ZNF253 REEP1 ZDHHC21 MIDN APOL6 IFIT1 SRPRB HLA-DPB1 PLIN2 MB GPR15LG HES1 PDP1 ASAH1 GDPD3 FABP6 DENND2D ZNF92 FREM2 GJB6 FRY MAP1B TMEM167A CLDN2 SPP1 TRIM38 ABCA12 CLEC7A PIK3AP1 CLCA2 ZSCAN4 SLC39A7 CALR KCP MAFB CHI3L2 PEX13 ALG2 SMARCA1 SNTB2 TREM1 IFIH1 KDELR3 APOL2 DSC2 TMEM51 EDN1 RSPH1 IL7 KLK10 TDRKH SCAF4 SUPT7L BRWD1 PBDC1 TFRC ERAP1 OGG1 SLC35D1 MRPS25 TMEM62 SGPP2 ADGRF1 NR1I2 IL1B NIBAN1 NMNAT1 LRP12 MRS2 CARD16 THAP10 LEAP2 GINS2 MEST SDC1 WDR1 EVA1A DAPP1 ITGB4 ANO1 CDKN1A PFKL CREB1 DCUN1D1 MYO6 RNASET2 CDC6 MAP3K13 ARHGAP32 ATP8B1 NMNAT2 S100A9 GEMIN8 CD14 STOM JDP2 LGR6 ST6GALNAC1 SAR1B CTTN ADGRV1 LCP1 LIPG NCOA7 EEF1A2 CXCL1 UST ATRN AKIRIN1 CD24 QPRT NFAT5 FOXJ3 MIA2 VAV3 CYP2C9 PPM1B TMEM248 GJA1 IL1RAP SMPDL3A G6PD API5 MAST4 MPZL1 NHLRC3 CEP76 ACAT2 TMEM170B TRPM4 SLCO2A1 TNFSF10 MARCKS SYNCRIP PCDH9 ITPR2 TMED9 MKRN1 ARHGDIA BTG3 MRPL50 TBC1D32 IER3 SCD SAV1 PIK3R1 EDEM3 PLEKHS1 FASN FGG SPAG4 RMDN2 ARFGEF3 SOCS2 ENPP5 CXCL8 FARP1 GFPT1 PXDN TSPAN1 CLSTN1 CXCL10 MMP1 HBE1 CAPNS2 ASTN2 RAPGEF5 SERPINB13 SC5D FOSL2 APPBP2 MAP3K20 IFIT5 TPMT MCM10 FOS PPP4R4 KCND3 STC1 B2M DPP4 KDM1B SQLE HEATR3 RAPGEF3 FYRD1 RBL2 SLC44A4 CCNE1 CDC37L1 TMEM68 DIRAS2 USP18 TSPYL5 DUSP23 STC2 RRBP1 PPARD TSPAN12 C3 TRIB1 IKZF2 HHLA2 DST NSDHL HLA-A PLAAT4 ANKUB1 CA2 MBTD1 IFNGR2 UBE2L6 BMP2 HSPA6 UGP2 PCDH7 LBP WWP1 THUMPD3 DNAJC21 XRN1 DUSP7 C1GALT1C1 BGN DNAJC3 ATP1B1 ROS1 MTHFD2 KCNK5 KISS1R KRT15 KLHL28 RIPK2 CCL5 CRYBG3 STAT3 KITLG PAPPA SHROOM1 GDPD1 UPF3B PPP2R3A TRIM29 PRDM1 HSH2D ABTB3 CCNE2 GALNT4 SLC35A3 DUSP9 DNAJB13 PTCH1 PSMG1 WDR5B HOXA13 TMEM254 MYO1B COBLL1 SYNGR2 SH3PXD2A WDR45B LAPTM4B NRTN HYOU1 TANC2 CRP PRR15L PLSCR1 TCP11L1 TRIM9 UNG MARCKSL1 RNF145 ICAM1 KRT6B HERC4 RPAP3 AQP5 CIRBP SSBP2 OLFM4 MPZL2 GLRX IFNGR1 UBE2L3 MBD5 CDC42EP1 ZIC2 KLK6 CLCC1 PLA2G4A TWIST1 CLDN23 NKAP COL7A1 FAM13A FAM161A PLPP3 IL10RB MAB21L4 KCTD1 DIPK1A GGT1 TEX9 CD164 PABIR2 GLTPD2 UBE2H MARVELD2 ETS2 SRSF1 EFNB2 TPST2 GLIPR1 HAUS6 RHEX

Column: NIHMS382267-supplement-3.xlsx-Downregulated-Gene_Symbol_12
Caption: fold change in 5/17 (29%) of the tumors with erlotinib acquired resistance (Figure 1b, **Supplementary Table 2**)
Genes (2045): SOCS1 PLXND1 RND3 CHPF2 KMT2A SLC31A1 GPC1 KCNK5 PRSS16 CARD9 DENND2D NDUFAF4 DNAJC21 ST6GAL1 CDC42BPA RAB27B OAS1 KLF5 MARCKSL1 KIAA0232 RIMKLB DEPDC7 SLC16A4 NFE2L2 KBTBD6 FAM13A CD14 UGT2B15 PIGF HIGD1A TIA1 CDH6 CASP4 ASPH UBTD2 PNKD SAT1 IGFL1 BTG3 HMGCR HOOK3 STARD4 DNAJB13 FZD1 PCSK9 RGS2 DOCK9 PHLPP1 LRP5 GBP2 LUZP1 TRANK1 TNIP3 CHM UBQLN2 SDC1 PLA2G4A N4BP2L1 ELF3 SLC60A1 QSOX1 ARSJ KLHDC7A SEMA4B IGIP MYO15B HLA-DPB1 HSH2D PARD3 TMC4 CEACAM7 C21orf91 ERBB2 ITGB2 FOSL2 LTN1 PLIN2 KIT BCAS1 CSAD ZNF618 ZNF513 ZNF562 HMOX1 P3H2 SIPA1L3 VGLL1 SYNE2 HES4 TLE3 DEPTOR MYO3B GTPBP1 SLC35F3 MOB3C DENND2A SHANK2 LBP TFPI2 RABGAP1L BICD1 KISS1R SPTSSA BATF2 CHI3L2 S100A10 PDE9A KIAA1217 FARP2 PIR SLC45A3 RNF43 IRF9 SELL SOD2 B3GNT2 PXDN BGLAP CRACDL PLSCR1 IFIT1 STC2 MYO6 NBEA CMPK2 BMP8B CENPI HLA-DPA1 SCAPER ATP10A PHKB TSGA10 EPAS1 KRT5 NR1I2 PHACTR3 TLR5 IL1B ADGRF5 MAFF GALNT18 LGSN PRRG4 GSTM3 KLK11 LIMA1 MMAA NDUFAF7 USP53 MTUS1 MECOM CCNE2 SLC19A2 GNA14 RNASE1 OSR2 EGLN3 SGK1 AHR IL4R PNMA2 DISP1 PPP1R1B RAB3D IFI27 FGA SMAD1 SNTB2 ATP1B1 PKDCC GALE TIPRL BAAT AIM2 GIMAP2 LAIR2 HS3ST1 STN1 LRP4 HOMER1 HAS3 REL EED THRAP3 MMP24 IGSF9 CRP GK SUSD6 STAT1 ALOX5 SLC16A3 SLC2A10 IRX5 DEGS2 LFNG AQP5 AGR2 LPCAT1 GAD1 FKBP4 TMED5 SOX2 SLC28A3 SGPP2 CLDN1 HOPX LAMP3 HES1 MSI2 FASN SPTBN5 OPN3 AHI1 VEPH1 TERF1 PPP2R2B DCBLD1 MINAR1 PLAUR COL4A2 DIPK1A ITGA5 MUC13 MB HNF1B MCTP2 BPGM EPHB1 PRSS8 DNAJC15 RRBP1 SLC16A1 NFIA UGP2 GOLGA7B SH3RF2 FNTB KCTD14 LRG1 LYZ MATN2 THADA EMC10 HSD17B2 GBP3 RAB8B IGFBP3 XAF1 TNFRSF14 DUSP6 PPM1B NHLRC3 SNPH STAT2 ZNF682 SORL1 VPS53 CA9 FUT3 MUC5B CLCA2 PARP14 SP100 PRKACB UBAP2L APPBP2 PPFIA3 TMEM125 CLIC5 CA12 WDR91 RIN2 ST8SIA4 BTN3A1 MYO1B FABP5 FOLR1 CMIP PUDP DST CLINT1 SMCO4 IFITM1 EXT1 PDIA4 FST CLEC2B GPRC5C SFTA2 WDR33 ANKRD60 SLC1A1 LEO1 LUC7L2 KRT20 ZG16B CPD MKRN1 PCSK5 UPK1B ANKRD37 RORC TBC1D30 DNM3 PGM1 CP GRHL3 NAPSA SLC44A2 RNASE7 FMO5 SLC30A5 CTTNBP2 CORO2A IER3 HDHD2 ZNF780A KDELR3 GALNT2 HOXC6 SESN2 HAVCR1 SLC43A2 SYNGR1 DRAM1 HYAL1 A2ML1 CLN8 CASZ1 ESCO1 ALDOB PGF KCTD12 TMEM51 EHD4 CIB4 ATP7B CAMSAP3 VPS13A GJB5 GAREM1 GPR157 PTPN13 SEMA6A HLF AHDC1 COL5A1 AZGP1 CNDP2 P4HB IL36RN TFPI DEFB1 UST INTS3 SLC39A7 NEURL3 RBM39 PRODH TRPC6 GOLGA2 TMEM65 TMED10 FGFR3 PNPLA3 SPARC C2CD4A CD82 ST3GAL5 SERPINE2 CYP2C9 BLVRA PRAG1 KCNC4 SLC4A4 MX2 FGG JAK1 CD46 ELL2 DUSP4 CACNA1D MRS2 ZFYVE28 MRAP2 KDELR2 NLRP7 RBMS3 DHFR2 ZNF713 EBI3 KRT14 PABPC1L ANPEP TREM1 VSTM2L CKB SLC44A3 SRD5A3 PTPRH SMAD6 HLA-G CFAP70 UTP14C TPPP3 PLLP SUPT7L GPNMB CLEC2D MT1X AKR1A1 SPRR1A ACBD5 PPARD ZFP36L1 RGS3 LIPH SH3BP2 TSPAN13 KLK8 IL33 TMEM184A KIF21A PREPL CARHSP1 VAMP4 MANEAL SLC6A6 MTG1 LBH MALL TMEM214 CYP2J2 PER2 PELI2 TBC1D2B BRWD3 VPS36 MUC5AC PIK3R1 HOXB2 SPIN3 DUSP9 SLC5A9 HSPA4 MSTO1 NDNF TTLL7 PBDC1 VASH2 GRAMD2A RAB23 YIF1A SHC2 OFD1 TMEM41B MAPK10 CPXM1 TRIB2 TRIM5 MBD5 RAMP1 FN1 MT2A TOX IGSF3 CAPN5 PLOD2 CHI3L1 KRT6B YIPF5 MMP15 TTC39B ARRDC1 CXCL1 MR1 ZNF273 RERG ZNF264 MAB21L4 GORAB ANXA13 CHIA TRIM15 EFNA1 GDPD3 C4BPA NCKAP5 MARVELD2 FGF9 MST1R LACC1 HHAT RALGDS ACKR3 VLDLR CCDC186 PPIA STOM FBXO7 EHF MUTYH LHPP CPE NCOA1 FSCN1 ETS2 NIPAL2 RNF144B COL4A5 SAMD9L FGF13 TMEM39A MUC3B FADS1 DISP2 ZNF83 AKR1C3 CYP27B1 TM7SF2 TYMP MAB21L3 FMNL2 NIBAN1 MAMDC2 C3 SLC6A20 C1orf21 GDF15 CCPG1 MYCL MX1 ADARB1 MYDGF PTGS2 FBP1 TRMT1L INTS7 NR1H4 SERPINA1 SUCNR1 TNNI2 MGLL SPNS2 SLC27A3 JDP2 DENND1A USP28 RAC2 NALF2 ANKRD36B DUSP16 GAS2L3 OMA1 PKP4 EDEM3 AKR1C2 SH3PXD2B FHDC1 SYT8 SORBS2 SEC24D PUS10 DNAH2 PROS1 GTSF1 VNN2 SLC6A12 SYNGR2 ZNF107 HPS5 RBPMS SLCO2A1 NR5A2 FYRD1 RND1 ANGPTL4 TLL2 IL17C EFS ADRB1 CEACAM6 GLOD5 TMEM62 PCP4 CYP4V2 VSIG1 MLKL LYPD6B GUCY1B1 ACMSD SCN9A HLA-F BMP2 PDXK USP34 SORT1 LAP3 RPL13 ZSCAN4 SULT1C2 LY6E ACTR3 PADI2 SCD5 BICDL1 BLZF1 PIK3AP1 PRKCH ARFGEF3 TMEM53 LGALS2 TARS3 PDE5A ATP2C2 SERPINB4 ST6GALNAC1 SCO2 RDH11 TRIM45 SDCCAG8 LY96 PCSK6 USH1C CRYM DNAJC3 AP5S1 MGAT4A P4HA1 RASGRP1 PATJ MMP12 MMP13 AHCYL2 EPS8L3 ANG ADAM28 IFITM2 LRRC8D TGFA PAPSS2 SULT1B1 COXFA4L3 RRM2 RPS24 CAMKMT DIAPH2 TMEM64 NRG1 ELOVL6 MYEF2 ABLIM2 MYRF SH3PXD2A CFI CSTA TPR SERTAD4 KCNN4 ZNF587 LOXL2 CLDN3 CIMAP1B CYP2C18 RIGI CYFIP2 OAZ3 SCGB2A1 VAV3 BCL11A SERPINA6 VSNL1 MAP6D1 TUG1 AGPAT3 SPINK1 TMPRSS13 HYOU1 LY6D HLA-C DIRAS2 EIF2AK2 PER3 ST6GALNAC5 HID1 PLAAT3 SUSD2 CDC14B B3GALT5 DSG3 EGLN1 KITLG DEPP1 NMI NUP62 ZFP36L2 MAP3K20 OGDH PDE8A PRDM2 CADPS2 CNOT3 PNN THBS2 IRF8 XRN1 LIF RRAGD ACSL4 SAA4 UBA7 TRIM31 DLG3 ATF7IP2 PTPRD EFHB GLCE ABHD6 RNASEL CTSS FLRT3 FOXP1 UNC13B PLBD1 S100A9 PKIB SREBF1 ZNF506 BACH1 LYPD1 CXCL3 PPP2R1B IKZF2 FUCA1 LAMA5 TNS4 GGCX TCN1 UHMK1 FNIP2 DDR1 NCOA7 GLYATL1 MAP1B IGFBP2 RIMKLA RHBDF2 LRFN3 HIVEP3 ACVR1C NOTCH3 IFIH1 IL1R1 GRHL1 FRY PDIA3 ANKRD22 PTPRF PAPPA ABCC3 SUSD4 CARD14 ERRFI1 PPP1R14C EPB41L5 GJA1 GGT6 IVNS1ABP TMC6 CAPN8 TNFRSF11A THRB PTPRJ NAPEPLD PDK1 MORC4 DCPH1 HK2 TP63 SOCS3 IRAG2 IGF2R PCLO PTCD3 VDR LDHA TMCC1 LRRC66 SPINK5 STARD10 ZFP57 TDG TNFSF15 PLXNB3 SEC24A B2M NOX1 TMF1 ZNF585A SLC16A14 TFG HSPA1A STK17A DOCK8 SYTL4 HDX CTSE ATP5MC3 IER5 P2RX4 GOLM1 SFT2D2 SPX AGFG2 EPPK1 UBN2 MUC16 ASRGL1 TNFSF13 STX6 COG2 KCTD15 CCDC198 DYNC2I1 TTC3 LEPROTL1 EEIG2 ANKRD36 CLDN23 INSIG1 FFAR2 KDM4B PTGER4 CDC6 ARL4D CAPN12 PXYLP1 ADGRF4 DHRS13 MMP10 SZT2 MYH14 GJB6 PLAT TOP1 HLA-DMB SEC16B GJB1 CRELD2 CYP1B1 ZMYM2 FAM110C HELZ2 SLC22A23 USP18 ARHGAP30 CATSPERB RSAD2 SYT17 CEMIP2 GARNL3 GOLGA8A KCND3 DDAH1 CFAP53 NHERF1 MAP3K5 CGN RGS22 HLA-DMA GRIP1 F11R FAM20C ABCB6 MOB3B TMBIM1 APOBEC1 ATP9B PPFIA4 IFI16 PCDH7 GRB14 HPGD CTSH ANKUB1 DOK4 CNP PTPN22 IGFBP1 ANKRD23 PPBP PSPH ARLN SNX27 INSR CFAP44 RASEF DRAM2 TMEM45A PLXNA2 CTSL SPIDR CCL20 STX19 GGT1 UBE2L6 KCNQ1 KCTD1 SAMD1 CCR1 C9orf152 KCTD6 PLAAT4 COL2A1 NKIRAS1 MCM9 SRSF1 RASA2 FTH1 FAT2 GART TEP1 OSTM1 GRAMD2B ABCA12 PSMG4 PEA15 XPR1 KANSL1L RPL31 ZNF223 KCNK3 ST14 ILDR1 RAB31 CTSC ARHGAP44 C1S ALDH18A1 TUBGCP6 PML PIWIL4 ZNF750 THAP2 RSRP1 EPS8L1 SRPX2 OPA3 GPR160 SOX15 CXCL11 EFNA4 SBNO2 NREP HOXC10 S100A8 CHODL ACP3 EVA1C SIDT1 GNE ZHX2 CELSR2 SURF4 VPS35L NECTIN4 KRT13 NR4A2 CREB5 PDE4DIP SP3 ZNF626 SNX16 MUC4 NEK3 IL1RN VNN1 CIRBP RCAN2 SLC27A2 ACER3 AGR3 ARSB MSMO1 HSPA4L SLC35A3 DESI1 COL9A2 RAPGEF5 CSGALNACT1 MICAL2 TLR3 PRR15L FNDC3B RMDN2 PGM2L1 BMP4 TMTC2 KIAA0040 SYBU ZNF467 THAP10 ZFX ZRANB3 VWA5A MUC1 ARHGAP45 BST2 SLC6A14 C1GALT1 XDH MGAT1 PTPRG SHISAL1 EFNA5 NRARP PTPRU RALGPS1 ITM2B STAU2 PPP1R14D APOL6 SNX18 TOR1B TRIM10 TMEM167A ACOT11 RNF213 RPS6KA2 NPDC1 HEATR5A ZMYND8 TFEB CYCS PANX1 RNASE4 SLC4A11 CTTN PRXL2B SLC6A8 CYP3A5 STK36 TRIB1 HDHD3 MAN2A1 PPP1R13L PAG1 HERC5 KHDC4 FZD5 PRICKLE2 IFI44L FAM20A CDH17 IFNGR1 TBCK P2RY6 RGL3 SQLE ECHDC2 LONRF2 SUGT1 JUN MT1HL1 EMP2 GLDC SPTLC3 CASP10 CMTM3 LGALS9 TPPP MAGI3 CEP112 RNF144A FKBP14 CARD11 SLC8A1 TEX9 NRIP1 P3H4 OLFM4 TAGAP QPRT CLDN2 MXD1 EVA1A PMVK SCD PPP1R9A HSPA5 EPN3 GGTLC1 CPLX1 PLA2R1 EGF ASAH1 RGL1 ATP2C1 FASTK LONRF3 SERINC2 ADCY5 REEP6 DEGS1 MFHAS1 GYS1 PROM2 NUPR1 CPM LGALS4 SLC40A1 IL6ST FUT6 SAMD13 AGFG1 LCN2 ATP2A2 HYCC1 PAEP PBLD NLRC5 DNAH11 TPCN2 CREB1 GEMIN8 PLEKHH1 TRIM2 KCP ERP44 PREP RNF183 SERPINB7 EAF2 RAP1GAP DSC3 MMP1 SLC46A3 PDE7A TEF RHBDD1 HLA-A SLC37A1 RBAK MAFB VEGFA ADAMTS9 OBSL1 CYP4X1 PIGR COBLL1 FAR2 ANKRD50 AGT CLEC7A RIT1 ABAT RNF128 NUMB RNASET2 COL13A1 ABHD3 HGD MAGEA6 STARD5 TMEM45B CXADR LYNX1 GSDME PIGN MFAP3L SLC2A3 CEMIP GBA3 PHF20L1 AKR1C1 TBX15 IL37 SP110 BLNK DNAJC6 COL27A1 STBD1 OSBPL3 SLC47A2 PFKL GJB3 SH3RF1 ATP13A4 ULBP2 SYTL1 LNX1 CX3CL1 CEP43 GCNT3 ID3 SLC25A30 BCO1 C22orf39 KRTAP4-1 PDLIM3 S100A11 JUND TSPAN12 CXCL6 CDH1 MAGEA3 NBN IL40 GPX2 GSTA4 CELSR1 MUC3A NFKBIZ TPK1 ARAP1 CREBZF SEMA4D LRRC19 C1orf116 DCDC2 IL10RB GPATCH2 KSR1 SLC4A7 POGLUT2 CLCC1 OGG1 CXCL10 ZNF347 PECAM1 N4BP2L2 AKAP17A SESN1 DENND2B PDZD8 REC8 MIDN ARHGEF10L BMP1 RDH10 DHCR24 PHTF1 SPRR1B CFAP96 TSPAN1 NCF4 PARM1 TRAF5 SAV1 TNS1 TGFBR1 CRYBG2 TBC1D8B RHBDL2 TTC39A CFH TUT7 GPX8 CCDC18 FNBP1L LMO7 DTNA ZCCHC2 COL4A6 FDFT1 GRK3 TAP1 KCNJ15 LEPR CCDC146 SPDEF TGFB2 IFNGR2 PACSIN2 GSE1 SPRY4 BAMBI GPR137B S100A12 THNSL1 CERS6 RCBTB2 MAP3K9 TNFRSF25 ZNF567 CXCL17 ZNF789 ZNF189 ACOX1 ADGRF1 LRRC31 CFB CC2D1A IYD CTTNBP2NL FXYD3 PLPP1 LOX AMOT INTS6 PDIA6 SPRY1 APOOL ZNF503 PRDM1 KDM5B USP37 GBP6 C1QTNF6 SLC16A7 ZNF557 LARP1B S100A7 DHPS TMC5 SLC29A2 BHLHE40 S100A14 GYG2 ACOX2 MAP3K13 CDKN1A AP4B1 SMCHD1 BANK1 SERPINB3 ZNF207 SPP1 ALPK3 ZNF678 EDN1 CLRN3 CSTB KBTBD7 MPC2 SPRR2B GAL3ST1 SLC30A1 AKAP13 IRF6 STX17 TNFAIP3 SPPL2B XBP1 FREM1 ATP8B1 LONP2 PRKAR1A TLE2 PARP10 CLSTN1 EML4 ZNF704 TSPAN8 SEMA5A CTNNB1 FOXA1 HILPDA NEURL1B PTPRK IL19 POFUT4 TMEM260 CDK18 HBE1 GRIN2D ADH6 SPRR3 TAF9B SLC52A3 TINAG SELENBP1 EXD3 GPR68 SLC12A2 ALPG TPD52 COL28A1 PAM ANKS4B S100A7A TMEM163 TP53 MOV10 LIPC LPAR1 VPS9D1 KYNU CCL28 S100P HSPA12A ARHGEF12 SDF2L1 TPRG1 CDR2L PGCKA1 CLHC1 MATCAP1 PFKFB4 ARSD SERPING1 CCDC15 KMT5B IFI6 CAPNS2 TTC9 MLLT3 RGS12 DUSP10 C1orf53 MPZL2 IFI30 NASP KRT12 FGB HEG1 RAB14 CASP1 SOX7 DGKA GUCY1A1 NKX2-1 PGLYRP4 PTX3 HDAC4 MT1G KLF8 VGLL3 MBOAT1 MAGED1 ZFAND6 HLA-DRA RBM8A APOL2 SDCBP2 LDLR ANK3 TNIK CYP24A1 NEDD9 MAF CARD16 TIMP3 CAPN3 SNCAIP SRSF7 F5 ZNF22 ABCA7 ERBB3 ARSL DUSP23 FUT2 DENND4A MEF2C LYN STC1 GJB2 ANKFN1 SLC23A3 PDZK1IP1 CDC42EP2 EXO1 MEGF6 CTSB SFN SLC44A1 F3 GLS KCNQ3 SRCIN1 PLXNB2 DENND1B SEC14L4 PPP2R5B TBC1D32 ZIC2 ZNF703 MEX3D GRTP1 FBXL20 DAPP1 TUSC3 RNF145 DAB2IP C2orf72 IRF7 DNAI4 ARRDC3 FXYD2 IDO1 HHLA2 TMEM170B SIRPA KDM1B CYP4B1 SYTL2 CEACAM5 NECTIN2 PPIC LTBP1 COL18A1 CYP3A7 TNFSF10 IFIT5 PPP2R3A DDIT4 TENM2 LAD1 PID1 SLC35B3 RIPK2 TNFAIP6 HNRNPU XCL1 BGN NDRG1 CCT5 ACSM3 TMTC4 ZNF655 PPP1R3C TNFSF9 ANKRD13C PEX13 ZNF706 NME7 EFHC2 ICAM1 TMPRSS2 EBF4 GGPS1 PPP1R3B PFKFB3 LAPTM4B COL24A1 KRT6A MYLIP RAB7B SYNJ1 LRP10 SLC34A2 OSGIN2 KCNS3 STEAP2 KRT23 HECW2 TRIM14 HECTD1 GPC6 DNAJB4 ENKUR ID1 NDUFS1 ALDH8A1 MEGF9 SYNPO2 TTYH3 SLC16A10 NPC1L1 CEACAM1 IL27RA WDR77 C5 CACNB2 MFSD2A IGFBP7 KIAA0319L S100A2 TRA2A SCCPDH NBEAL1 PDZK1 NCALD MN1 NHS CREB3L2 STS EXOC6 IER5L LRRC8B LPGAT1 FOXO1 NTN4 SLC30A7 SAR1B SH3TC1 IL1RAP UCP2 MMP28 OVOL1 CEPT1 BBOX1 HERC6 UBE2L3 RAB25 LGR4 TCIM BICDL2 GPR15LG UGCG EPB41L4A SECTM1 ENPP5 FHOD1 MUC20 SSBP2 EFNB2 NEBL TRIM69 CEBPA CRABP2 GMNN ZDHHC11 CYB5A CXCL5 DBT CALHM6 HOXA13 ATP11A PRLR SMPDL3A PTPRO NALF1 RBM6 C9orf57 TFCP2L1 ACSL1 RHOXF1 SOX6 MTSS2 SLC38A10 WSB1 SLC2A1 BCL2A1 GFPT1 TMEM200B NCSTN LNPK PIGM HSPH1 TJP3 ZMYM5 NFAT5 MAN1A1 MGAT3 CNKSR3 ENTPD2 SFTPB CCL2 CRACR2B KHDRBS1 DNM1 SLC25A37 FAM3D PLPP3 TLE1 CCDC148 APAF1 PDE4C RAB15 NMNAT1 ENOSF1 PKIA B3GNT3 CDK2AP2 KRT17 ALDOA FARP1 CARD8 SCN3A TOP6BL ENO1 GALNT3 PTK7 GBP1 S100A6 FBLN1 GRAMD1C SRSF10 FAM111B ICA1 CXCL14 TOR1AIP1 TRPS1 RHOB PLEKHS1 RB1 KANSL1 IL1A CPEB4 TMPRSS4 PRRX2 PI3 HSD17B3 LIMCH1 DNAJC12 DBI PLD1 DAB2 TSPAN3 TAPT1 RHOC RDH13 GNAQ MAGI2 TMEM117 FOS UNC5CL NMRK1 PGBD2 UGT8 STK38L SPAG4 TFF1 GINS3 ZNF738 GSDMC VCAN MACROD2 AQP3 ARID5B GALNT12 FCMR THSD4 TNFAIP8 PPFIBP1 IFI44 RNPC3 CACHD1 CRYBG3 RASGEF1A OAS2 CXCL8 CASP7 PTHLH WAC KPTN TMEM37 PTPRS ORM1 LACTB2 TMEM135 FRMD3 OAS3 TMEM97 PDGFA SLPI MAST4 MMP3 VTCN1 IL7 IFNAR2 RNF24 RAB38 TPST2 EPS15L1 ONECUT2 DNAH5 SHFL ITGA2 IBSP CD47 IQCE SLC18B1 CHD1L CDK12 PLS1 VCAM1 KANK1 CEBPD ZNF202 GRB10 TPMT SIPA1L2 SHC3 ZBTB21 TPP1 SLC44A5 HSD17B6 APCS CD74 ST6GALNAC4 APOL1 BCL7A GLTPD2 SULT1E1 KCNJ16 TNC ACBD3 SLC39A5 PRMT6 VRK3 SLC43A3 COL1A1 PLA1A TRIM24 G6PD SLC1A5 ZNF846 TTC6 FAM149A IWS1 CYTH2 TXNDC16 IFNAR1 LONP1 GLRX ODF2L HLA-B DHCR7 ANXA4 NPAS2 BTN3A2 RSPH1 MARCKS STON2 RHOV MPZL1 CLIC2 SLITRK6 DPP4 SLC1A4 SEC63 CD24 SLC11A2 SERPINB13 ANXA10 LLGL2 IFI35 XXYLT1 KMT2C SND1 ATP2A3 CHST4 ITPR2 LRRC41 PELI1 NOSTRIN HABP2 ARHGAP32 TM4SF4 FCRL2 CNIH4 CDK19 ERO1A HIF1A KRT15 PIK3C2B PRKX HLA-DQA1 MAP4K5 ROS1 PIK3R3 IFT70A SLC25A25 SYK BPNT1 SLCO3A1 LYST ABCC6 ADGRV1 C6orf141 CRYL1 PYCR2 ATP10B MPZL3 ZNF320 PTGFRN PSMB10 CYP4F3 POGK TICAM1 DZIP3 ZNF117 ADM SESTD1 TMEM140 PCDHB7 TFRC RER1 IL36G PAFAH2 TMED9 ST3GAL1 WDR89 BCL6 IFITM3 NAMPT GNAI1 AGO3 TOX3 RUNDC3A EFEMP1 TC2N EHBP1L1 GABRP BSPRY GDA GABRR1 PROM1 BRWD1 OCLN BCL3 RAB11FIP1 TMEM63A SLC25A46 ARHGAP26 SLC44A4 RNF125 ACACA APOH ZNF571 CXCL2 REEP1 FOXJ3 DOCK4 ZBP1 FUT4 CCDC50 FA2H PCDH9 DNER ENTPD7 NRXN2 PADI3 PRRC2C ITGB4 LDAF1 NAIP RALGAPA2 SCLY VIL1 YPEL1 ABTB3 TMEM40 VIPR1 HMGCS1 RHEX CYS1 TPM1 ALPP STEAP4 GABRB3 RHOU SCEL TRPM4 INHBB CEL ACE2 ABCA5 APP RHOBTB1 CHSY1 MACF1 SCFD2 MKNK2 ISG15 NXPH4 NMNAT2 TRIM22 TJP2 C1orf115 CA2 RAB3IP C19orf18 GLRX2 SLC35A1 MSX2 SOX4 TRIM9 CHD9 SLC3A1 GALNT4 BATF MOB3A GPR17 ZNF814 PGGHG GPD1 CKAP4 GANAB NRTN BCL2L15 ZNF692 LRP8 DSC2 SLC2A13 SPRY2 EIF2AK3 RASSF2 KCTD11 ADSS1 P4HA2 USO1 EPSTI1 SLC35D1 RPGRIP1L SLC67A2 PRUNE2 KRT16 MAN1A2 CFHR2 KMO BDKRB2 PHF11 WIPI2 TXLNA AKR1B10 APOL3 ZC3H12A BTG2 TMED4 CISH ALDOC FREM2 BRI3BP PTGR1 CDC42EP1 CALR STAT3 ENO2 C1orf198 KDM7A PLD5 SLFN13 EPOR TENT5A BIVM UGT2B28 NPNT RC3H1 TMPRSS3 TRIM29 ASS1 DTL SESN3 MANF DGCR2 MARK1 GLUL KNDC1 ADAMTS1 ASTN2
